Paper: PMC7946539
Source: Rummagene, which extracts columns of genes from supplementary tables. Genes are given as human symbols even where the study used another organism, and not in the table's order.

Column: main.pdf-0-Transcription_factor; main.nxml--Transcription_factor
Caption: finally run through the search program. The possible TFs were summarized in a table (**Table 1**)  Promoter analysis of ACE-2. Human Promoter sequence of ACE2 was derived from NCBI reference sequence ID: NG_068141. Promoter analysis was performed in MatInspector application of Genomatix gene analysis tool. Promoter length is 1947 base pairs (bp). Start and end numbers were calculated considering the start bp of open reading frame as 0. Core bases of the sequence were shown in block letters and possible biological functions were listed in the last columnBCL6STAT3WT-1SMARCA-3GKLFMEIS-1MIZ-1CDPCR3HDYY1AARECPHXNKX2.5SOX6DLX-3NOBOXS8NFATLHX6AREB6ZNF35CEBPBSMARCA3NKX3.1EVI1GATA1CHRRFX4ARNTMNTDEC2CARFERGCRXESRRBSF1ZNF750IKZF3IK2SALL-1GATA-4LMX1ARU49GRHLPDEFNRLTCF7L2GKLF or KLF4GATA
Genes (33): APEH ARNT BCL6 BHLHE41 CARF CEBPB CRX ERG ESRRB GATA1 HLTF IKZF3 KLF4 LHX6 LMX1A MECOM MNT NKX2-5 NKX3-1 NOBOX NRL RFX4 SF1 SOX6 SPDEF STAT3 TCF7L2 WT1 YY1 ZBTB17 ZEB1 ZNF35 ZNF750
